Gene lists read by software from the paper's tables and supplementary files (Rummagene). Names were converted to human gene symbols, whatever the organism studied; row order is not kept.

Genes (7): CARD8, IRGM, RIPK1, BTK, COMMD10, PTPN2, PTPN22
Column: molecules-26-01725.nxml--Gene
Caption: abnormalities showing that excess inflammasome activation causes intensified colitis (summarized in Figure 1 and **Table 1**)  Genetic factors affect IBD by regulating the activation of inflammasomesIRGMRIPK1BTKPTPN2Jmjd3miR-223NLRP3 mutationCOMMD10CARD8IL-10RNADPH oxidaseCD1d1PTPN22

Paper: PMC8003415
